Paper: PMC9918427
Source: Rummagene, which extracts columns of genes from supplementary tables. Genes are given as human symbols even where the study used another organism, and not in the table's order.

Column: main.nxml--Causal_gene
Caption: in probands prior to their inclusion in our WGS analysis pipeline are shown in **Table 1**  An overview of all samples including identified potentially pathogenic USH2A variantsUSH2APQLC2EYSPROM1RPE65PEX6ARSGMYO7A
Genes (8): ARSG EYS MYO7A PEX6 PROM1 RPE65 SLC66A1 USH2A
